Source: Rummagene, which extracts columns of genes from supplementary tables. Genes are given as human symbols even where the study used another organism, and not in the table's order.

Genes (6): ARK2N, CREB1, MAN1A2, MAP2K4, PRKAR1A, ZSWIM6
Column: ADVS-12-2414325-s002.docx-1-Host_Gene

Genes (1580): AACS, AAK1, AASDH, ABCA1, ABCA4, ABCA5, ABCB5, ABCB7, ABCC1, ABCC2, ABCC9, ABCG2, ABHD2, ABI2, ABL1, ACACA, ACAP2, ACCS, ACSBG2, ACSF3, ACSL3, ACSL5, ACSS3, ACTR3, ACTR5, ACTR8, ADAM10, ADAM17, ADAM32, ADAMTS17, ADAMTS18, ADAMTS19, ADAMTS6, ADAMTS9, ADAT1, ADD1, ADGRA3, ADGRB3, ADGRV1, ADPGK, AEBP2, AFDN, AFG1L, AFG2A, AGAP1, AGAP3, AGO1, AGPS, AGTPBP1, AHCYL2, AHI1, AK7, AKAP10, AKAP11, AKAP6, AKAP7, AKT3, ALG8, ALMS1, ALPK2, ALS2, AMBRA1, AMIGO3, AMN1, ANAPC1, ANGPT1, ANKDD1B, ANKHD1, ANKRD12, ANKRD13A, ANKRD17, ANKRD28, ANKRD31, ANKRD42, ANKRD44, ANKRD46, ANKS1A, ANO10, ANO4, ANO6, AP3B1, AP4E1, APAF1, APBA1, APBB2, API5, APLP2, AQR, ARAP2, ARB2A, ARFGEF2, ARFGEF3, ARFIP1, ARHGAP10, ARHGAP12, ARHGAP18, ARHGAP25, ARHGAP35, ARHGAP44, ARHGAP5, ARHGEF7, ARID1A, ARID1B, ARID2, ARID4A, ARK2N, ARMC1, ARMC2, ARMC9, ARMH3, ARMH4, ARNT, ARPP21, ASAP1, ASAP2, ASB1, ASCC1, ASGR2, ASH1L, ASPM, ASTN1, ASXL2, ASXL3, ATAD2, ATAD2B, ATF1, ATF2, ATF6, ATF7IP, ATF7IP2, ATG2B, ATM, ATP10B, ATP11A, ATP23, ATP2A2, ATP2B1, ATP6AP2, ATP6V0A2, ATP8A2, ATP8B1, ATP8B4, ATP9A, ATP9B, ATR, ATRN, ATRNL1, ATRX, ATXN10, AVEN, AVL9, AXIN2, AZIN1, B3GALNT2, B3GLCT, BABAM2, BANK1, BAZ1A, BAZ1B, BAZ2B, BBOF1, BBS7, BBS9, BCAS3, BCKDHB, BCL2L1, BCL2L13, BCO1, BCO2, BDP1, BIRC2, BIRC6, BLTP1, BLTP3B, BMPER, BMPR1B, BNC2, BORA, BPTF, BRAP, BRD1, BRD10, BRD2, BRD7, BRIX1, BRWD3, BTAF1, BTBD10, BTBD7, BTBD9, BTRC, BUB1B, C14orf39, C2CD3, C2CD5, C6orf89, CA5B, CACNA1D, CACNA1E, CACNA2D1, CACNA2D4, CACNB2, CACUL1, CADPS2, CALCR, CAMKMT, CAND2, CANX, CAPN7, CAPRIN1, CAPS2, CARF, CARMIL1, CARS2, CASC3, CASD1, CASK, CAST, CAT, CATSPERT, CBLB, CCAR1, CCDC126, CCDC136, CCDC15, CCDC170, CCDC171, CCDC18, CCDC180, CCDC191, CCDC61, CCDC77, CCDC88A, CCDC91, CCNH, CCNI, CCSER1, CCSER2, CCT3, CDC27, CDC42BPA, CDCA7, CDH7, CDK1, CDK12, CDK14, CDK19, CDK8, CDKAL1, CDR2, CDS1, CEACAM16, CECR2, CELF1, CENPC, CENPF, CENPP, CEP112, CEP128, CEP152, CEP162, CEP170, CEP192, CEP295, CEP44, CEP63, CEP72, CEP78, CEP83, CEPT1, CERKL, CFAP251, CFAP43, CFAP44, CFAP70, CFAP97, CFDP1, CFTR, CHCHD6, CHD7, CHD8, CHL1, CHLSN, CHSY1, CIT, CKAP5, CLASP2, CLEC16A, CLHC1, CLIP1, CLIP4, CLOCK, CNBD2, CNDP1, CNNM2, CNNM4, CNOT1, CNOT4, CNOT6L, CNST, CNTLN, CNTN4, COBLL1, COG3, COG5, COL11A1, COL12A1, COL14A1, COLGALT2, COP1, COPA, COPG2, COPS7B, COQ9, CORIN, CPAP, CPEB1, CPEB2, CPEB3, CPLANE1, CPXM2, CREB1, CREBBP, CRIM1, CROT, CRPPA, CRYBG1, CRYBG3, CSDE1, CSGALNACT2, CSPP1, CTNNA1, CTPS2, CUBN, CUL4B, CUX1, CWC27, CYLD, CYP19A1, CYP20A1, CYTH3, DAG1, DBT, DCAF10, DCAF17, DCAF5, DCAF6, DCAF8, DCBLD1, DCLK2, DCLRE1C, DCT, DCUN1D4, DDHD1, DDHD2, DDI2, DDX39A, DDX55, DDX6, DECR2, DENND1A, DENND1B, DENND2C, DENND4C, DENND5A, DENND5B, DERA, DEUP1, DGKI, DHX30, DHX57, DHX9, DIAPH2, DIAPH3, DICER1, DIP2C, DIS3L2, DISC1, DLG2, DLG3, DLGAP5, DMRT1, DMXL1, DMXL2, DNAAF9, DNAH10, DNAH11, DNAH12, DNAH7, DNAH9, DNAI7, DNAJB12, DNAJB6, DNAJC1, DNAJC11, DNMT1, DOCK3, DOCK4, DOCK5, DOCK7, DOCK8, DOP1A, DOP1B, DPY19L1, DR1, DRC4, DSCAM, DST, DTL, DUSP16, DYM, DYNC1LI2, DYRK1A, DZIP1L, DZIP3, EBF1, EBF3, ECD, ECM1, ECPAS, ECT2, EDA, EDC3, EDEM3, EDIL3, EDRF1, EFCAB5, EFHC1, EFHC2, EFL1, EHBP1, EIF2AK2, EIF2AK4, EIF2B3, EIF2B5, EIF3E, EIF3M, EIF4A3, EIF4E, EIF4G3, EIF5B, ELAPOR1, ELAVL2, ELOVL2, ELP1, ELP2, ELP3, ELP4, EMC3, EML4, EML5, EML6, ENAH, ENOX1, EP300, EPB41L2, EPB41L3, EPG5, ERBB4, ERBIN, ERC1, ERC2, ERCC6L2, ERCC8, ERI3, ERMP1, ERO1A, ERO1B, ERP44, ESCO1, ESS2, ETFA, EVI5, EXD2, EXOC2, EXOC4, EXOC6, EXOSC9, EXT1, EXTL3, EYA1, EYA2, FAM117B, FAM120C, FAM13B, FAM169A, FAM193A, FAM204A, FAM227A, FAM227B, FAN1, FANCD2, FANCI, FANCL, FANCM, FAXC, FBLIM1, FBN1, FBXL2, FBXO11, FBXO15, FBXO22, FBXO25, FBXO38, FBXO9, FBXW7, FBXW8, FCHSD2, FDFT1, FER, FGGY, FHIP1A, FIG4, FIRRM, FKBP5, FKBP6, FKBP8, FLNB, FLVCR1, FMN1, FMNL2, FNBP1L, FNDC3A, FNDC3B, FNTA, FOCAD, FOXK2, FOXM1, FREM1, FRG1, FRMD3, FRY, FRYL, FSD1L, FSIP1, FTSJ3, FUBP1, FXR1, FZD3, G3BP1, GABPA, GALC, GALNT11, GALNT13, GALNTL6, GAN, GAPVD1, GART, GAS2, GATAD2A, GBA1, GDAP2, GDI2, GEM, GET1, GFOD2, GGNBP2, GHR, GIGYF2, GK5, GKAP1, GLCCI1, GLG1, GLS, GLT8D2, GMDS, GMPS, GNPTAB, GORASP2, GPAT3, GPBP1, GPHN, GPLD1, GPM6A, GPN1, GPSM2, GRAMD1B, GRAMD1C, GRAMD4, GRHL2, GRIPAP1, GRK4, GRM7, GRM8, GRWD1, GSDME, GSK3B, GSPT1, GSTCD, GTF2A1L, GTF2E2, GTF2I, GXYLT1, H2AZ2, HACE1, HCFC2, HDAC9, HEATR3, HEATR5B, HECTD1, HECTD4, HELB, HELLS, HERC1, HERC2, HERC4, HFM1, HIBADH, HIBCH, HIPK3, HMBOX1, HMCN1, HMGXB3, HMMR, HNRNPA3, HNRNPH3, HNRNPK, HNRNPLL, HOMER1, HOOK3, HRH2, HSD17B11, HTR4, HTT, HUWE1, HYCC1, IARS1, IARS2, IBTK, ICA1L, ICE2, IFT172, IFT38, IFT80, IGSF9, IHO1, IL1RAPL1, IL6R, ILRUN, INO80, INPP5F, INTS2, INTS7, INTS8, IPO11, IPO7, IPO8, IQCB1, IQCM, IQUB, IRAG1, IRAG2, ITCH, ITFG1, ITGA2, ITGA9, ITGAL, ITPR1, ITPRID1, ITPRID2, ITSN2, JARID2, JMJD1C, KANSL1L, KATNAL1, KATNAL2, KATNIP, KCMF1, KCNH7, KCTD3, KCTD9, KDM2A, KDM3A, KDM4B, KDM5A, KDM5B, KDM7A, KHDRBS3, KIAA0586, KIAA0825, KIF16B, KIF18A, KIF1B, KIF20B, KIF3A, KIF4A, KIF5C, KIFAP3, KITLG, KLF7, KLHL2, KLHL3, KLHL32, KLHL5, KLHL7, KMO, KMT2C, KMT2E, KNTC1, KPNA7, KPNB1, LAMA3, LAMC1, LAPTM4B, LARP1B, LARP4, LATS2, LBR, LCA5, LCORL, LDHC, LEF1, LEMD2, LEMD3, LETM2, LIMK2, LIN54, LMBR1, LMBR1L, LMBRD1, LMBRD2, LONP1, LONP2, LONRF1, LPL, LRBA, LRCH1, LRMDA, LRP1B, LRP6, LRRC74A, LRRIQ1, LRRIQ3, LRRIQ4, LSM14A, LTBP1, LTN1, LYST, M1AP, MACROD2, MADD, MAGI3, MAGT1, MAK, MALT1, MAN1A2, MAN2A1, MAP2K4, MAP3K13, MAP3K15, MAP3K4, MAP4, MAP7D1, MAPK1, MAPKAP1, MARCHF6, MARCHF7, MARF1, MARS1, MARVELD2, MAST2, MAST3, MAST4, MBNL2, MBNL3, MBOAT2, MCM2, MCM6, MCPH1, MCTP1, MCTP2, MDGA2, MDN1, ME2, MED1, MED12L, MED13, MED13L, MED23, MED24, MED6, MEI1, MELK, MEMO1, METTL16, METTL21A, MFAP1, MFSD6, MGA, MGAM2, MGAT4A, MIB1, MICU3, MIER1, MIGA1, MINDY2, MINDY3, MKLN1, MLH1, MLLT1, MLLT10, MLLT3, MMAA, MME, MMUT, MORC1, MPDZ, MPHOSPH9, MROH2B, MRPS14, MSANTD3-TMEFF1, MSH3, MSI2, MTCL1, MTERF3, MTFR1, MTHFD1L, MTHFD2L, MTHFSD, MTIF2, MTM1, MTMR2, MTMR3, MTPAP, MTPN, MTR, MTREX, MTUS1, MYCBP2, MYO18B, MYO1D, MYO3B, MYO9A, MYOF, N4BP1, N4BP2, NAA16, NAALAD2, NAALADL2, NAGPA, NANS, NAP1L4, NAV3, NBAS, NBEA, NCAPD2, NCAPD3, NCAPG, NCBP3, NCKAP1, NCMAP, NCOA1, NCOA3, NCOA7, NDEL1, NDFIP1, NDFIP2, NEB, NEK1, NEK10, NEK5, NEK7, NELL1, NELL2, NEO1, NEXN, NF1, NF2, NFAT5, NFATC2, NFIA, NFXL1, NIPBL, NLN, NLRP13, NLRP5, NME7, NMNAT1, NNT, NOAZFP, NOL4, NOP58, NOTCH2, NR2C1, NR3C2, NR6A1, NRDC, NREP, NRG4, NRP1, NRXN1, NRXN3, NSD1, NSD2, NSF, NSMAF, NSRP1, NSUN4, NSUN6, NSUN7, NTNG1, NUB1, NUDCD1, NUDT21, NUMB, NUP107, NUP153, NUP155, NUP160, NUP205, NUP210, NUP210L, NUP214, NUP50, NUP88, NUP98, NVL, OBI1, ODAD2, ODF2, OGA, OMA1, OOSP3, ORC3, OSBPL11, OSBPL1A, OSBPL9, OSMR, OVCH1, OXCT1, OXR1, OXSR1, P4HA3, PAFAH1B1, PAK1, PAK3, PAN3, PAPOLA, PAPPA, PAPPA2, PAPSS1, PARD3, PARD3B, PARN, PARP14, PARP4, PATJ, PBRM1, PCCA, PCLO, PCMTD1, PCNX1, PCNX4, PCSK5, PCYT1A, PDCD4, PDE10A, PDE1C, PDE3A, PDE4DIP, PDE6C, PDE8A, PDS5A, PDS5B, PDSS1, PGBD5, PGM1, PGM2L1, PGS1, PHACTR1, PHACTR4, PHC3, PHEX, PHF11, PHF12, PHF14, PHF20L1, PHF21A, PHF8, PHIP, PHLDB2, PHLPP1, PHTF1, PI4K2A, PI4KA, PIAS1, PIAS2, PICALM, PIGN, PIK3CA, PIK3CB, PIKFYVE, PINK1, PIP5K1B, PITPNB, PIWIL2, PKHD1, PKN2, PLA2G4A, PLB1, PLCH1, PLCL2, PLD1, PLEKHA1, PLOD2, PLPP4, PLXNC1, PMS2, PNPT1, POC1B, POLI, POLN, POLQ, POLR2B, POLR3B, POMT2, POT1, PPA2, PPARG, PPEF1, PPFIA1, PPFIBP1, PPHLN1, PPIP5K2, PPM1A, PPM1E, PPME1, PPP1R9A, PPP3CA, PPP4R1, PPP4R3A, PPP4R4, PRCP, PRDM10, PRDM2, PRDM5, PREPL, PRIM2, PRIMPOL, PRKAA2, PRKAR1A, PRMT3, PROS1, PRPF3, PRPF40A, PRPF6, PRRC1, PRRC2B, PRRC2C, PSD3, PSEN1, PSIP1, PSMA8, PSMC6, PSMD14, PSMD2, PSME3IP1, PSME4, PSPC1, PTBP3, PTK2, PTPN14, PTPN2, PTPN4, PTPN9, PTPRD, PTPRS, PTPRZ1, PUS7, QRICH1, R3HDM1, RAB11FIP3, RAB32, RAB3GAP1, RAB3GAP2, RAB6A, RAB8B, RABGAP1, RABGAP1L, RAD23B, RAD51B, RAD51C, RAF1, RALBP1, RALGAPA1, RALGAPB, RANBP17, RANBP3, RANBP9, RAPGEF1, RAPGEF2, RAPGEF4, RAPGEF5, RASA1, RASA2, RAVER2, RB1, RB1CC1, RBCK1, RBL2, RBM46, RBM6, RBPJ, RC3H1, RCBTB1, RCBTB2, RCC1L, RECQL5, REV1, REV3L, REXO5, RFC3, RFX3, RGS22, RHBDD1, RHOBTB3, RIC1, RICTOR, RIF1, RIOX2, RLF, RMC1, RMND1, RMND5A, RNF10, RNF115, RNF13, RNF138, RNF141, RNF169, RNF2, RNF216, RNF32, RNF38, RNF4, RNFT1, ROCK1, RPF2, RPN1, RPN2, RPS6KA3, RPS6KC1, RPTOR, RRAGC, RRM2B, RRP1, RRP1B, RSAD1, RSPO2, RSRC1, RTCA, RTTN, RUNDC3B, RUNX1T1, RUNX2, RYK, RYR2, RYR3, S100PBP, SAE1, SAMD8, SAMHD1, SANBR, SAP130, SASS6, SATB1, SCAF8, SCAMP1, SCAP, SCIN, SCMH1, SCML2, SCN8A, SCP2, SCTR, SDAD1, SDCCAG8, SEC13, SEC22A, SEC23A, SEC24A, SEC24B, SEC24D, SEC62, SECISBP2, SELENOP, SEMA3C, SEMA3D, SEMA5A, SENP6, SENP7, SERINC1, SERINC3, SESTD1, SETD2, SETD3, SETX, SFMBT1, SGK1, SH3BGR, SHLD2, SHQ1, SIK3, SIL1, SIMC1, SIN3A, SIRT1, SKA1, SKAP2, SLAIN1, SLAIN2, SLC16A1, SLC17A1, SLC17A2, SLC22A3, SLC23A2, SLC25A13, SLC25A3, SLC25A36, SLC2A13, SLC35A1, SLC35F2, SLC37A3, SLC38A10, SLC38A9, SLC39A10, SLC39A11, SLC39A12, SLC39A8, SLC41A2, SLC45A4, SLC46A2, SLC49A4, SLC4A4, SLC4A7, SLC5A1, SLC5A10, SLC9A7, SLC9B1, SLC9C2, SLTM, SMAD4, SMAD5, SMAP1, SMARCA2, SMARCC1, SMC1B, SMCHD1, SMG1, SMG6, SMG7, SMIM9, SMKR1, SMS, SMURF2, SNAP91, SND1, SNRK, SNRNP27, SNRNP40, SNTB2, SNTG1, SNX13, SNX25, SNX6, SNX7, SOAT1, SOCS7, SON, SORL1, SOS2, SPAG1, SPAG16, SPATA6, SPDYA, SPECC1, SPIDR, SPPL3, SPRYD3, SRBD1, SRGAP1, SRPK1, SRPK2, SSBP3, SSR1, ST3GAL6, ST8SIA6, STAG1, STAG2, STAG3, STAM, STAMBPL1, STARD6, STAT5B, STAU1, STAU2, STIL, STIM1, STK24, STK31, STK36, STK39, STRBP, STRN3, STX8, STXBP6, STYXL1, SUCO, SUGT1, SUN1, SUPT6H, SVEP1, SVIL, SWT1, SYBU, SYCP2, SYCP2L, SYMPK, SYNE2, SYNRG, SYT14, SYTL3, TAB3, TAF1B, TAF4, TAF4B, TAOK3, TARS1, TASOR, TASOR2, TASP1, TAX1BP1, TBC1D1, TBC1D12, TBC1D22A, TBC1D31, TBC1D32, TBC1D5, TBC1D7, TBC1D9, TBCD, TBCK, TBPL1, TC2N, TCFL5, TCOF1, TDP1, TDRD1, TECTA, TEKT3, TENM2, TENM3, TESK2, TESMIN, TET1, TEX14, TEX9, TFDP2, TGDS, TGFBR1, TGFBRAP1, THAP4, THOC3, THUMPD3, TIA1, TIAM1, TIAM2, TICRR, TINF2, TKTL1, TLK1, TM9SF3, TMC1, TMEM116, TMEM127, TMEM129, TMEM131L, TMEM132D, TMEM161B, TMEM184C, TMEM209, TMEM232, TMEM237, TMEM267, TMEM39A, TMEM41B, TMEM43, TMEM50B, TMEM59, TMEM62, TMPRSS15, TMTC2, TMTC3, TNFSF4, TNPO3, TOM1L1, TOP2A, TOP6BL, TOPAZ1, TOPBP1, TPP2, TPST1, TPX2, TRAPPC11, TRAPPC12, TRAPPC9, TRDN, TRIM24, TRIM29, TRIM33, TRIM37, TRIM44, TRIO, TRIP12, TRMT11, TRMT1L, TRPC4, TRPC4AP, TRPC6, TRPM3, TRPM6, TRPM7, TRRAP, TSGA10, TTBK2, TTC1, TTC17, TTC21B, TTC27, TTC29, TTC3, TTC4, TTC6, TTC7B, TTLL1, TTLL5, TUFT1, TUSC3, TUT4, TUT7, TWSG1, TXLNG, TXNDC11, TXNDC16, TXNRD1, TXNRD3, UBA5, UBAP1, UBAP2, UBE3C, UBE4B, UBN2, UBR1, UFD1, UGDH, UGGT2, UGP2, UHRF2, UIMC1, ULK2, ULK4, UNC13C, UNC5C, UNC79, UNC80, UPF2, UPF3A, UQCC1, URB2, USP12, USP13, USP15, USP25, USP28, USP34, USP37, USP4, USP40, USP45, USP6NL, USP7, USP8, USP9X, UTRN, UVRAG, VAMP4, VAPA, VASH2, VAV3, VCAN, VEZT, VIRMA, VMP1, VPS13A, VPS13B, VPS13D, VPS41, VPS50, VPS8, VWA3A, WARS1, WASHC4, WDFY3, WDHD1, WDR12, WDR27, WDR33, WDR35, WDR36, WDR47, WDR7, WDTC1, WEE1, WEE2, WLS, WNK1, WNK3, WSB2, WSCD1, WSCD2, WWP1, XPNPEP3, XPO4, XPO6, XPR1, XRN1, XRRA1, XYLT1, YES1, YIPF4, YIPF5, YTHDC1, YTHDF2, ZBBX, ZBTB44, ZBTB8A, ZC3H13, ZC3H18, ZC3H6, ZC3H7A, ZC3HC1, ZCCHC17, ZCCHC7, ZDHHC17, ZDHHC20, ZDHHC7, ZFAT, ZFC3H1, ZFP14, ZFR, ZKSCAN1, ZMYM2, ZMYM4, ZMYM5, ZMYND11, ZMYND8, ZNF106, ZNF143, ZNF165, ZNF207, ZNF236, ZNF25, ZNF292, ZNF3, ZNF395, ZNF438, ZNF470, ZNF532, ZNF569, ZNF592, ZNF618, ZNF638, ZNF652, ZP2, ZP3, ZPBP, ZRANB1, ZSCAN26, ZSWIM6, ZZZ3
Column: ADVS-12-2414325-s001.xlsx-circRNA-geneName

Paper: PMC12079451
